Source: Rummagene, which extracts columns of genes from supplementary tables. Genes are given as human symbols even where the study used another organism, and not in the table's order.

Genes (1244): AARD, ABAT, ABCA6, ABCA7, ABCA8, ABCA9, ABLIM3, ABTB2, ABTB3, ACKR4, ACSS1, ACTG2, ACVR2A, ACYP2, ADAM19, ADAM23, ADAMTS15, ADAMTS16, ADAMTS3, ADAMTS7, ADAMTS8, ADAMTSL4, ADAP1, ADCY3, ADD3, ADGRD1, ADORA1, ADRA2C, AFAP1, AGPAT4, AK4, ALPK2, AMOT, AMPD3, AMPH, ANGPTL2, ANGPTL4, ANGPTL5, ANK2, ANKDD1A, ANKRD1, ANKRD29, ANKRD37, ANKRD6, ANLN, ANOS1, ANXA10, AOX1, AP1S3, APOBEC3A, APOBEC3B, APOBEC3D, ARC, ARFGEF3, ARHGAP11A, ARHGAP11B, ARHGAP19, ARHGAP28, ARHGAP29, ARHGAP33, ARHGAP44, ARHGAP45, ARHGEF19, ARHGEF26, ARHGEF37, ARHGEF39, ARHGEF4, ARHGEF40, ARL6IP1, ARRB2, ARRDC4, ARSI, ASB5, ASF1B, ASPHD1, ASPM, ASPN, ASS1, ATAD2, ATAD5, ATG16L2, ATP10D, ATP2B4, ATP6V0E1, ATP8B3, AURKA, AURKB, B3GNT5, B4GALT1, B4GALT4, BAALC, BAMBI, BARD1, BCAM, BCL2L11, BCL2L12, BCL2L2, BDNF, BGN, BHLHE40, BHLHE41, BIRC3, BIRC5, BLM, BMAL1, BMF, BMP6, BMPER, BMPR1B, BORA, BRCA1, BRCA2, BRINP1, BRIP1, BST1, BST2, BUB1, BUB1B, C11orf91, C18orf54, C1QTNF2, C1QTNF6, C1orf198, C21orf58, C3, CA11, CA2, CACNA2D1, CACNB4, CADM1, CADM4, CADPS2, CALHM5, CAMK4, CAND2, CAPS, CASP1, CAVIN2, CBX2, CCBE1, CCDC136, CCDC150, CCDC18, CCDC190, CCDC28B, CCDC3, CCDC61, CCDC69, CCDC74A, CCDC74B, CCDC8, CCDC80, CCDC85C, CCHCR1, CCKAR, CCL20, CCL5, CCN2, CCNA2, CCNB1, CCNB2, CCND1, CCND2, CCNE2, CCNF, CCNYL1, CCPG1, CD36, CDC20, CDC25A, CDC25B, CDC25C, CDC45, CDC6, CDC7, CDCA2, CDCA3, CDCA4, CDCA5, CDCA7, CDCA8, CDH1, CDH10, CDH13, CDH2, CDH24, CDH6, CDK1, CDK2, CDK6, CDKN2A, CDKN2B, CDKN2C, CDKN3, CDT1, CENPA, CENPE, CENPF, CENPH, CENPI, CENPK, CENPM, CENPN, CENPO, CENPP, CENPU, CENPW, CEP128, CEP131, CEP152, CEP55, CEP70, CFI, CGREF1, CH25H, CHAF1A, CHAF1B, CHD5, CHEK1, CHTF18, CIP2A, CIT, CKAP2, CKAP2L, CKB, CKS1B, CKS2, CLCA2, CLCN5, CLDN14, CLDN23, CLIC4, CLSPN, CMKLR2, CNGA3, CNTNAP3, CNTNAP3B, COBLL1, COL11A1, COL13A1, COL14A1, COL15A1, COL21A1, COL27A1, COL4A5, COL5A3, COL6A3, COL7A1, COLEC12, COLGALT2, COMP, CORO1A, COXFA4L2, CPE, CPED1, CPNE2, CPNE7, CPNE8, CPT1C, CPZ, CREB3L4, CREG1, CRIM1, CRISPLD1, CRISPLD2, CRLF1, CRYAB, CRYBG1, CSF2RA, CSF2RB, CSTA, CTCFL, CTSB, CTSC, CTSF, CTTNBP2, CXCL1, CXCL12, CXCL3, CXCL5, CYB5R1, CYBRD1, CYP11A1, CYP26B1, DAAM2, DACT1, DAPK2, DAW1, DBF4, DBF4B, DBP, DCHS1, DCLK1, DDAH1, DDIAS, DDIT3, DDIT4L, DDX11, DDX39A, DEPDC1, DEPDC1B, DEPTOR, DGKI, DHFR, DIPK1A, DKK1, DLGAP1, DLGAP5, DLX3, DMD, DNA2, DNAJB4, DNAJB9, DNAJC6, DNM1, DNMT1, DONSON, DRAM1, DRC11, DSN1, DSP, DTL, DTYMK, DUS3L, DYNC1LI2, DYNC2I2, E2F1, E2F2, E2F8, ECHDC3, ECM1, ECT2, EDN1, EEIG2, EFEMP1, EFNB3, ELAPOR2, ELN, ELOVL5, EME1, EMILIN1, EMP2, ENKD1, ENPP4, EPDR1, EPHA3, EPHA4, EPHA5, EPHA7, EPHB2, EPHB3, EPHB4, EPOR, ERCC6, ERCC6L, ERN1, ESCO2, ESM1, ESPL1, ETV4, EVI2A, EXO1, EZH2, F2RL1, F3, FABP4, FAM111B, FAM167A, FAM171A1, FAM20C, FAM43A, FANCA, FANCB, FANCC, FANCD2, FANCE, FANCG, FANCI, FANK1, FBLN5, FBXL14, FBXO27, FBXO32, FBXO43, FBXO5, FCGBP, FCRLA, FEN1, FER1L6, FERMT3, FES, FEZ1, FGF1, FGF14, FGF18, FGF2, FGF7, FGFR2, FGL2, FHAD1, FHL1, FHL3, FIGNL1, FKBP5, FLG, FLNC, FLT3LG, FMN2, FMOD, FNDC1, FOLR3, FOXM1, FOXQ1, FRY, FRZB, FSD1, FST, FSTL3, FTCDNL1, FTH1, FTL, FZD6, GAB2, GABBR2, GAD1, GADD45A, GADD45B, GADL1, GALNT12, GALNT15, GALNT6, GAP43, GAS1, GAS2L3, GAS6, GATA6, GBP1, GCLC, GDA, GDF5, GDNF, GEM, GFRA1, GINS1, GINS2, GINS3, GINS4, GIPC2, GLI1, GLI3, GLIPR1, GLIS1, GLRX, GLS, GLYCTK, GMNN, GNA14, GNG12, GPM6B, GPR153, GPR162, GPR176, GPR26, GPR39, GPRC5A, GPRC5B, GPRIN1, GPSM2, GRAMD2B, GRIA1, GRIA3, GSDMD, GSG1, GSTT2, GTSE1, GUCY1B1, H1-10, H1-2, H2AC19, H2AC6, H2AX, H2AZ1, H2BC11, H2BC12, H2BC15, H2BC17, H2BC18, H2BC21, H2BC5, H3C4, H4C8, HACD4, HAGH, HASPIN, HAUS4, HAUS5, HAUS8, HDAC9, HEATR5A, HEBP1, HEBP2, HECW2, HEG1, HELLS, HEXD, HGF, HHIP, HHIPL2, HIRIP3, HJURP, HLA-DPB1, HMGB2, HMMR, HPSE, HROB, HSD11B1, HSPB6, HSPB7, HTR2A, HYLS1, IBSP, ICA1, ICAM1, IER3, IFI27, IFIT2, IGFBP1, IGFBP2, IGFBP5, IGIP, IHO1, IL11RA, IL17D, IL1A, IL20RB, IL27RA, IL31RA, IL32, IL33, IL33R, IL6, IL6R, INA, INCENP, INSC, IQGAP3, IRAG1, IRS1, ISLR2, ITGA10, ITGA11, ITGA2, ITGA6, ITGB2, ITGB8, ITGBL1, ITIH5, ITM2C, ITPKB, ITPRIPL2, KANK1, KCNA1, KCNAB1, KCNB1, KCND1, KCND3, KCNJ12, KCNK15, KCTD16, KHDRBS3, KIAA1549, KIAA1549L, KIF11, KIF14, KIF15, KIF18A, KIF18B, KIF20A, KIF20B, KIF22, KIF23, KIF24, KIF2C, KIF4A, KIF4B, KIFC1, KLF17, KLF8, KNL1, KNTC1, KPNA2, KREMEN1, KRT14, KRT15, KRT16, KRT19, KRT31, KRT32, KRT33A, KRT33B, KRT34, KRT38, KRTAP1-1, KRTAP1-5, KRTAP2-1, KRTAP2-2, KRTAP2-3, KRTAP2-4, KYNU, L1CAM, LACC1, LACTB, LAMA1, LAMA3, LAMB1, LAMC2, LBH, LBR, LCN1, LCORL, LCTL, LEP, LFNG, LGMN, LHFPL4, LHX2, LIG1, LIMCH1, LIMD2, LIMS2, LIN7A, LIN9, LIPE, LIPH, LMCD1, LMNB1, LMNB2, LMO3, LMO7, LOC389831, LONRF2, LOX, LOXL4, LRFN4, LRIG3, LRRC2, LRRC32, LRRC45, LRRC8D, LRRCC1, LSAMP, LSP1, LTBP4, LURAP1L, LY6K, LYPD5, LYPD6B, LZTS1, MAB21L2, MACF1, MAD2L1, MAF, MAFB, MAFF, MAMDC2, MAMDC4, MAMLD1, MAMSTR, MAP1B, MAP1LC3B, MAP1LC3B2, MAP2K6, MAP3K5, MAP3K7CL, MARCHF3, MARCHF4, MARCKSL1, MATN2, MBOAT1, MCAM, MCM10, MCM2, MCM3, MCM4, MCM5, MCM6, MCM7, MCM8, MDC1, MDK, ME1, MEDAG, MEGF6, MELK, MEOX2, MEX3A, MFAP3L, MFAP5, MFGE8, MGST2, MICAL2, MIOS, MIS18A, MIS18BP1, MKI67, MLPH, MMP1, MMP16, MMP17, MMP24, MMP3, MND1, MNMIP1, MOK, MSX2, MT1A, MT1E, MT1F, MT1M, MTBP, MTCL3, MTFR2, MTMR11, MTURN, MTUS1, MUTYH, MXD1, MXD3, MXRA7, MYBL2, MYBPH, MYCT1, MYEOV, MYH2, MYO1D, MYOCD, MYOZ2, NAALADL1, NAGS, NALCN, NALF1, NAP1L2, NASP, NAV2, NAV3, NBL1, NCAM1, NCAPD2, NCAPG, NCAPG2, NCAPH, NCAPH2, NCKAP5, NDC80, NEB, NEDD9, NEIL3, NEK2, NEK7, NEMP1, NEMP2, NES, NETO2, NEURL1B, NFASC, NFE2L1, NGF, NIM1K, NINL, NIPAL3, NLRP10, NMNAT2, NMT2, NOS1, NOVA1, NPAS2, NPTX1, NR2F1, NRCAM, NRG2, NRGN, NRM, NRN1, NSD2, NT5C2, NTN4, NTNG1, NUF2, NUSAP1, NXN, NXPH3, OAS3, OGN, OIP5, OLFM1, OLFM2, OLFML1, OLFML2B, OLFML3, OMD, ORC1, ORC6, ORMDL3, OSBPL7, OSR2, OSTM1, OSTN, OXTR, PADI1, PADI2, PAFAH1B3, PALLD, PALM, PAMR1, PANX2, PAPLN, PAPPA, PAPPA2, PAQR4, PARD3B, PARPBP, PASK, PATZ1, PAWR, PBK, PCDHGA4, PCDHGC5, PCLAF, PCNA, PCOLCE, PCOLCE2, PCSK6, PCSK9, PDE11A, PDE1A, PDE1C, PDE3A, PDE4B, PDE5A, PDGFD, PDGFRL, PDLIM3, PDPN, PEA15, PENK, PER2, PER3, PERP, PEX5L, PFAS, PGF, PGGHG, PGRMC2, PHF19, PHYHD1, PI15, PIF1, PIMREG, PIP5KL1, PITPNC1, PKMYT1, PKN3, PKP2, PLA2G2A, PLA2G4A, PLAG1, PLAT, PLEKHG2, PLEKHG3, PLEKHO1, PLK1, PLK4, PLS3, PLSCR4, PLXDC2, PLXNA2, PMAIP1, PNMA2, POC1A, PODN, PODXL, PODXL2, POGLUT3, POLA1, POLA2, POLD1, POLD3, POLE, POLE2, POLQ, POSTN, PPM1H, PPP1R14C, PPP1R3C, PPP1R9A, PPP2R2C, PRC1, PRDM16, PRDM8, PRELP, PREX1, PRIM1, PRNP, PROSER2, PRR11, PRSS12, PRSS23, PRUNE2, PSG1, PSG3, PSG4, PSG5, PSG7, PSG8, PSG9, PSMB9, PSMC3IP, PSRC1, PTCH1, PTCHD4, PTGER4, PTGFR, PTGIS, PTHLH, PTN, PTPRB, PTPRC, PTPRR, PTTG1, PTX3, PXDC1, RAB3D, RAB6B, RACGAP1, RAD51, RAD51AP1, RAD54B, RAD54L, RADX, RAPGEF3, RAPH1, RASA2, RASL11A, RASSF2, RBL1, RBM24, RCAN2, RCOR2, RDH10, RECK, RECQL4, REXO5, RFC2, RFC3, RFC4, RFC5, RFX8, RGMA, RGS11, RGS17, RHOJ, RIMS1, RIMS4, RIN1, RMI2, RNASEH2A, RNF11, RNF144A, RNF150, RNF185, RNF39, ROR1, RPL22L1, RPS6KA1, RRAD, RRAGD, RRAS2, RRM1, RRM2, RSPO2, RTN4RL1, RUMY1, RUMY2, RUMY4, SACK1D, SALL2, SAMD4A, SAPCD2, SBSN, SCARA3, SCD, SCD5, SCG5, SCLT1, SEC16B, SEL1L3, SELENBP1, SEMA3B, SEMA4B, SEMA5A, SEMA6B, SERINC1, SERPINA3, SERPINB2, SERPINB7, SERPINE1, SERPINE2, SERPINI1, SETD7, SEZ6L2, SFRP1, SFRP4, SFXN2, SGCD, SGMS2, SGO1, SGO2, SH2D4A, SH3BP1, SH3TC1, SHANK2, SHCBP1, SHISAL1, SHMT1, SHOX, SHROOM2, SIK1, SIM2, SIPA1, SKA1, SKA3, SKAP2, SLC12A8, SLC16A9, SLC19A1, SLC1A1, SLC1A2, SLC25A10, SLC29A1, SLC2A12, SLC35F4, SLC37A4, SLC40A1, SLC43A1, SLC43A2, SLC43A3, SLC5A6, SLC6A4, SLC7A2, SLC7A8, SLC9A9, SLCO4A1, SLPI, SMC4, SMURF2, SMYD3, SNED1, SORCS2, SORT1, SOX11, SOX5, SPAG5, SPC24, SPC25, SPOCD1, SPON1, SPON2, SPTBN4, SPTLC3, SRGN, SSBP4, STAB1, STAC2, STARD7, STARD8, STC2, STIL, STK38L, STMN1, STMN3, STON2, STS, STX1B, SUSD2, SUV39H1, SV2A, SVEP1, SYBU, SYNE1, SYNE2, SYNGR1, SYNPO2, SYPL2, SYT1, TACC3, TAF13, TAX1BP1, TBX2, TBX5, TBXA2R, TCF19, TDP1, TEAD2, TEAD4, TEDC1, TEDC2, TEK, TENT5B, TET1, TFAP4, TFEB, TFPI2, TGFBR1, TGFBR2, TGIF2, TGM2, TGM5, THBS1, THBS4, THOC6, THSD4, TICRR, TIMELESS, TIMP1, TIPE1, TIPE3, TJP2, TK1, TLCD2, TLL1, TLL2, TM4SF1, TM4SF20, TM4SF4, TMCO6, TMEM119, TMEM151A, TMEM178B, TMEM200A, TMEM200B, TMEM225B, TMEM229B, TMEM25, TMEM26, TMEM38A, TMEM47, TMEM8B, TMEM97, TMPO, TMSB15B, TMT1A, TMTC1, TNC, TNFAIP3, TNFRSF11B, TNFRSF19, TNFSF9, TNNT1, TNS2, TNXB, TOM1L1, TONSL, TOP2A, TOR2A, TOX, TP53INP2, TP63, TPX2, TRABD2B, TRAIP, TRAK2, TRERF1, TRIL, TRIM14, TRIM46, TRIM59, TRIM6, TRIP13, TRNP1, TRO, TROAP, TRPC4, TSC22D1, TSPAN15, TTC9, TTK, TUB, TUFT1, TWIST1, TXN, TXNRD1, TYMS, UACA, UAP1, UAP1L1, UBE2C, UBE2T, UCHL1, UCP2, UHRF1, UNC5A, UNC5C, USP1, USP53, VCAN, VEPH1, VGLL3, VIT, VLDLR, VNN1, VOPP1, VRK1, VSIR, VSTM2L, VTN, VWA1, VWA7, WDHD1, WDR62, WDR76, WDR90, WNT2, WNT5A, WNT7B, WRAP53, WWC1, XG, XKR5, XRCC2, XRCC3, ZBTB47, ZGRF1, ZNF22, ZNF311, ZNF365, ZNF367, ZNF385B, ZNF415, ZNF496, ZNF608, ZNF610, ZNF70, ZNF853, ZWINT
Column: FEB4-10-1238-s006.csv--SYMBOL
Caption: clustered together before in vitro aging and formed a second cluster after aging (Fig. **S1**)  Data S1. List of the differentially expressed genes from dataset GSE59966 by their log2‐FC values  Click here for additional data file

Paper: PMC7327915
